Paper: PMC12822478
Source: Rummagene, which extracts columns of genes from supplementary tables. Genes are given as human symbols even where the study used another organism, and not in the table's order.

Column: ADVS-13-e11744-s002.xls-original_version-LM_enriched_protein_set
Genes (245): A1CF, ABAT, ABHD17C, ACAA1, ACOT13, ACOX2, ACOXL, ACSL1, ACSL5, ACSM2B, ACSS3, ADH4, AEBP1, AGMAT, AGXT, AGXT2, AK4, ALDH4A1, ALDH5A1, ALDH8A1, ALDOB, ALDOC, APMAP, APOL1, APOM, APRT, ARG1, ARHGAP26, ASGR1, ASGR2, ASS1, ATG4B, BAAT, BCAT1, BPHL, BRMS1, BSPRY, BST1, C1R, C1S, C2, C4B, C4BPA, C4BPB, C5, C6, C8A, C8B, C8G, C9, CA9, CCDC80, CCK, CCL18, CCNY, CD9, CDA, CEACAM1, CENPV, CFHR1, CFHR2, CFHR5, CFI, CFP, CLPP, CLSTN1, COMT, CPB2, CPS1, CTSB, CWF19L2, CYP27A1, CYP2C9, CYP2E1, CYP3A4, CYP4A11, CYP4F11, CYP4F2, CYP4F3, DCXR, DECR2, DHTKD1, DNAJB9, DPYS, DYRK1A, ECHS1, ECM1, EEPD1, EFNA1, EHD3, ENO3, ENPEP, EPS8, EPS8L3, ETFA, ETFB, F10, F5, F9, FBP1, FBP2, FCER1G, FCGR2C, FCGR3A, FDX1, FGA, FGB, FGG, FMO3, FMOD, FRK, FTCD, FTH1, FTL, GALE, GALK1, GBE1, GDA, GGH, GGT1, GNPTG, GPX1, GPX4, GRHPR, GSTO1, H6PD, HABP2, HAO1, HCK, HDDC3, HGD, HIBADH, HK3, HMCN1, HSD11B1, HSD17B13, HSD17B4, HSD17B6, HSDL2, IGF2, IL1RAP, INHBE, ITGA2, ITGAM, ITGAX, ITGB2, ITIH1, ITIH3, KCNAB2, KHK, KYNU, LAMA3, LAMC2, LAP3, LBP, LFNG, LGALS3BP, MAT1A, MEGF6, METRNL, MIS12, MLYCD, MMP12, MSLN, MST1, MTHFD1, MTHFS, MTTP, MYO1F, NADK2, NCF2, NDRG1, NDUFAF6, NGEF, NIPSNAP1, NT5E, PALD1, PALS1, PAN2, PAXIP1, PC, PDXK, PDZK1, PFKL, PGLYRP2, PHGDH, PHYH, PHYHD1, PIP4P1, PIPOX, PKLR, PLEK, PLEKHA2, PLG, POLD2, PON3, POR, PPL, PRG4, PROC, PROM1, PROS1, PRSS8, PTPRJ, PTTG1IP, PYGL, PYROXD1, PZP, QDPR, RAP2C, RBP1, RIDA, RIN3, RPP38, S100A2, SDCBP, SDCBP2, SEC14L2, SERPINA10, SERPINA4, SERPINF1, SKAP2, SLC27A2, SLC2A2, SLC2A3, SLC2A5, SLC37A4, SNX14, SULT2A1, SYK, TANGO6, THBS2, THEMIS2, TLR2, TMEM68, TMLHE, TMPRSS2, TMT1B, TSPAN1, TUBB8, UGT2B4, UPP1, VDAC3, VTN, WDR4

Column: ADVS-13-e11744-s002.xls-original_version-T_enriched_protein_set
Genes (119): ALDH1A3, ARFGAP1, ARGLU1, ATXN2L, C19orf53, CALU, CAPRIN1, CASC3, CCDC12, CDK2AP1, CFDP1, CHCHD4, CNN2, CNN3, COA7, COL12A1, COL8A1, CRTAP, CTSK, CTTN, DDX5, DNAJB6, DTD1, DTX3L, DUOX2, EIF4B, ENAH, FADS2, FBLN1, FILIP1L, FKBP10, FKBP7, FSAF1, FSTL1, FUT8, GGCT, HNRNPAB, IKBIP, ING1, IQGAP3, KHSRP, KNOP1, LAD1, LCN2, LOXL1, LRRC59, MAP7, MARCKSL1, MCFD2, MCRIP1, MED12L, MED18, MFAP2, MKI67, MMP2, MRPL35, MXRA5, NOLC1, NOP16, NSRP1, NUCKS1, NUFIP2, P3H1, P3H3, PDAP1, PDCD5, PDZK1IP1, PI3, PML, PNISR, POC1B-GALNT4, POLR1D, PPAN, PPIC, PRKRIP1, PSME3IP1, QRICH1, RBBP6, RBM3, RBMS1, RIOX2, RPS10, RPS28, RRM2, RRP15, RRP36, RRS1, RUNDC1, S100A6, SAFB, SEL1L3, SERBP1, SFRP4, SLC35A2, SNRPA, SNRPC, SRRM2, SRSF6, STMN1, STMN2, TAF15, TCEAL4, TCOF1, TGOLN2, THRAP3, TMA7, TMEM165, TPM4, TPX2, TRIR, TXNL4A, UBA52, WDR12, ZC3H4, ZC3H7B, ZFX, ZMAT2, ZMPSTE24, ZNF320

Column: ADVS-13-e11744-s002.xls-concise_version-LM_enriched_protein_set
Genes (200): A1CF, ABAT, ACAA1, ACOT13, ACOX2, ACOXL, ACSL1, ACSL5, ACSS3, ADH4, AEBP1, AGMAT, AGXT, AK4, AKR1C4, ALDH4A1, ALDH5A1, ALDOB, ALDOC, APMAP, APOL1, APOM, APRT, ARG1, ARHGAP26, ASS1, BCAT1, BPHL, BSPRY, BST1, C1R, C1S, C2, C4B, C4BPA, C4BPB, C5, C6, C8A, C8B, C8G, C9, CCDC80, CCK, CCL18, CCNY, CD9, CDA, CEACAM1, CENPV, CFHR1, CFHR2, CFHR5, CFI, CFP, CLPP, CLSTN1, COL10A1, COMT, CPB2, CPS1, CTSB, CYP27A1, CYP2C9, CYP2E1, CYP4F3, DCXR, DECR2, DHTKD1, DNAJB9, ECHS1, ECM1, EEPD1, EFNA1, ENO3, ENPEP, EPS8, EPS8L3, ETFA, ETFB, F10, F5, F9, FBP1, FBP2, FCER1G, FCGR3A, FDX1, FGA, FGB, FGG, FMO3, FMOD, FRK, FTCD, FTH1, FTL, GALE, GALK1, GBE1, GDA, GGH, GGT1, GPRC5C, GPX1, GPX4, GRHPR, GSTO1, H6PD, HABP2, HAO1, HCK, HDDC3, HGD, HIBADH, HK3, HMCN1, HPD, HSD17B4, HSDL2, ITGA2, ITGAM, ITGAX, ITGB2, ITIH1, ITIH3, KCNAB2, KDM3A, KHK, LAMA3, LAMC2, LAP3, LBP, LFNG, LGALS3BP, MAT1A, MELTF, MLYCD, MMP12, MST1, MTHFD1, MTHFS, MYO1F, NADK2, NCF2, NDRG1, NIPSNAP1, NPL, NT5E, PALD1, PC, PDXK, PDZK1, PFKL, PGLYRP2, PHGDH, PHYH, PKLR, PLEK, PLEKHA2, PLG, POLD2, PON3, POR, PPL, PRG4, PROM1, PROS1, PRSS8, PTPRJ, PTTG1IP, PYGL, QDPR, RAP2C, RBP1, RIDA, SCEL, SDCBP, SDCBP2, SELENOP, SERPINA10, SERPINA4, SERPINF1, SLC27A2, SLC27A5, SLC2A3, SLC37A4, SULT2A1, SYK, THBS2, TMEM68, TMLHE, TMPRSS2, TMT1B, TSPAN1, TUBB8, UPP1, VDAC3, VTN, WDR4

Column: ADVS-13-e11744-s002.xls-concise_version-T_enriched_protein_set
Genes (95): ALDH1A3, ARFGAP1, ARGLU1, ATXN2L, C19orf53, CALU, CAPRIN1, CASC3, CCDC12, CDK2AP1, CFDP1, CNN2, CNN3, COA7, COL12A1, COL8A1, CRTAP, CTTN, DDX5, DTD1, DTX3L, DUOX2, EIF4B, ENAH, FBLN1, FILIP1L, FKBP10, FKBP7, FSTL1, FUT8, GGCT, HNRNPAB, IKBIP, IQGAP3, KHSRP, LAD1, LCN2, LRRC59, MAP7, MARCKSL1, MCFD2, MED12L, MFAP2, MKI67, MMP2, MXRA5, NOLC1, NUCKS1, NUFIP2, P3H1, P3H3, PDAP1, PDCD5, PDZK1IP1, PI3, PML, PNISR, POC1B-GALNT4, PPAN, PPIC, PSME3IP1, QRICH1, RBBP6, RBM3, RIOX2, RPS10, RPS28, RRM2, RRP15, RRP36, RRS1, S100A6, SAFB, SERBP1, SLC35A2, SNRPA, SNRPC, SRRM2, SRSF6, STMN1, STMN2, TAF15, TCOF1, TGOLN2, THRAP3, TMA7, TMEM165, TPM4, TPX2, TRIR, UBA52, WDR12, ZC3H4, ZMAT2, ZMPSTE24

Column: ADVS-13-e11744-s008.xls-Sheet1-The_protein_expression_levels_of_splicing-related_factors_were_significantly_changed_in_C1_or_C2_subtype
Genes (19): CWC22, DHX15, DHX9, DIS3, ESRP1, HNRNPA0, HNRNPU, NAB2, NCBP1, PRMT1, PRPF8, RBM39, SETD1A, SNIP1, SNRPD1, SNRPD3, SNU13, THOC7, VIRMA

Column: ADVS-13-e11744-s001.xls-S7A-Gene
Genes (42): A1CF, ACAA1, ACSS3, ACTN1, AGXT, ALDH2, ALDOB, ALPL, CPS1, CRYZ, CTH, CTSB, CTSD, CYP4F3, DECR2, ECHDC3, EHHADH, FAH, FBP2, FDX1, FTCD, GATM, GLUL, GLYCTK, GPD1, GSTA1, GSTO1, KHK, L3HYPDH, LACTB2, LAP3, OTC, P4HB, PC, POR, PPL, PTGR1, PYGL, REEP6, SHFL, SLC39A14, SULT2A1

Column: ADVS-13-e11744-s005.xls-S8A-Gene
Genes (1287): AAMP, AARS1, AARS2, ABCE1, ABCF1, ACIN1, ACTB, ACTL6A, ACTR10, ACTR1A, ACTR2, ACTR6, ACTR8, ADAT2, ADSL, AFG2A, AFG2B, AFG3L2, AGAP6, AHCTF1, AHCY, AIRIM, AK6, AKIRIN2, ALDOA, ALG1, ALG11, ALG14, ALG2, ANAPC1, ANAPC11, ANAPC15, ANAPC2, ANAPC4, ANAPC5, ANKLE2, AP2M1, AP2S1, AQP7, AQR, ARCN1, ARGLU1, ARIH1, ARL2, ARMC7, ARPC4, ATF4, ATL2, ATP1A1, ATP2A2, ATP5F1B, ATP5F1D, ATP5F1E, ATP5ME, ATP5MF, ATP6V0B, ATP6V0C, ATP6V1A, ATP6V1B2, ATP6V1D, ATP6V1E1, ATP6V1F, ATP6V1G1, ATR, AURKA, AURKB, BANF1, BANP, BCL2L1, BCLAF1, BDP1, BIRC5, BMS1, BOP1, BORA, BRD4, BRF1, BRF2, BRIX1, BUB1B, BUB3, BUD13, BUD23, BUD31, BYSL, C19orf53, CACTIN, CAP1, CAPZB, CARS1, CCAR1, CCDC174, CCDC59, CCDC86, CCNA2, CCNB1, CCND1, CCNH, CCNK, CCT2, CCT3, CCT4, CCT5, CCT6A, CCT8, CDAN1, CDC123, CDC16, CDC20, CDC23, CDC27, CDC37, CDC40, CDC42, CDC45, CDC5L, CDC6, CDC7, CDC73, CDCA5, CDCA8, CDIPT, CDK1, CDK11A, CDK2, CDK7, CDK9, CDT1, CEBPZ, CENATAC, CENPA, CENPH, CENPK, CENPN, CENPT, CENPW, CEP131, CEP192, CEP43, CFAP298, CFL1, CHAF1A, CHAF1B, CHCHD1, CHCHD4, CHD4, CHEK1, CHERP, CHMP2A, CHMP5, CHMP6, CHORDC1, CIAO1, CIAO2B, CIAO3, CIAPIN1, CINP, CKAP5, CLNS1A, CLP1, CLTC, CMPK1, CMTR1, CNIH4, CNOT3, COA7, COASY, COG3, COPA, COPB1, COPB2, COPE, COPG1, COPS2, COPS3, COPS4, COPS5, COPS6, COPS8, COPZ1, COQ4, COX17, COX5B, COX7C, CPSF1, CPSF2, CPSF3, CPSF4, CPSF6, CRCP, CRKL, CRNKL1, CSE1L, CSNK2B, CSTF1, CSTF3, CTCF, CTDP1, CTNNB1, CTNNBL1, CTPS1, CTU2, CUL1, CUL2, CWC22, CYC1, CYCS, DAD1, DARS1, DBF4, DBR1, DCLRE1B, DCTN2, DCTN3, DCTN5, DCTN6, DDB1, DDOST, DDX10, DDX11, DDX18, DDX20, DDX21, DDX23, DDX24, DDX27, DDX41, DDX42, DDX47, DDX49, DDX51, DDX54, DDX55, DDX56, DDX59, DENR, DHDDS, DHPS, DHX15, DHX16, DHX33, DHX37, DHX8, DHX9, DIS3, DMAP1, DNAAF10, DNAJA3, DNAJC11, DNAJC17, DNAJC8, DNAJC9, DNM2, DOHH, DONSON, DPAGT1, DPH3, DR1, DSN1, DTL, DTYMK, DUT, DYNC1H1, DYNC1I2, DYNLRB1, EARS2, EBNA1BP2, ECD, ECT2, EEF1A1, EEF1B2, EEF1G, EEF2, EFTUD2, EIF1, EIF1AD, EIF2B1, EIF2B2, EIF2B3, EIF2B4, EIF2B5, EIF2S1, EIF3A, EIF3B, EIF3CL, EIF3D, EIF3E, EIF3F, EIF3G, EIF3H, EIF3I, EIF3M, EIF4A1, EIF4A3, EIF4B, EIF4E, EIF4G1, EIF4G2, EIF5, EIF5A, EIF6, ELAC2, ELL, ELOB, ELP1, ELP2, ELP3, ELP5, ELP6, EMC1, EMC3, EMC7, EP400, EPRS1, ERCC2, ERH, ESF1, ESPL1, ESS2, ETF1, EWSR1, EXOSC10, EXOSC2, EXOSC3, EXOSC4, EXOSC5, EXOSC6, EXOSC7, EXOSC8, FAM25G, FAM86B1, FARS2, FARSA, FARSB, FAU, FBL, FBXO5, FCF1, FDPS, FDXR, FEN1, FIP1L1, FNTB, FOXD4, GAPDH, GBF1, GCN1, GEMIN4, GEMIN5, GEMIN6, GET1, GET3, GFER, GGPS1, GGTLC2, GINS1, GINS2, GINS3, GINS4, GLE1, GMPPB, GMPS, GNB1L, GNL2, GNL3, GOLGA8K, GOSR2, GPN1, GPN2, GPN3, GPS1, GRB2, GRPEL1, GRWD1, GSPT1, GTF2A1, GTF2A2, GTF2B, GTF2E1, GTF2E2, GTF2H4, GTF3A, GTF3C1, GTF3C6, GTPBP4, GUK1, H2BC11, H2BC13, H3C15, HAMP, HARS1, HARS2, HAUS1, HAUS3, HAUS4, HAUS5, HAUS6, HDAC3, HEATR1, HEMK2, HINFP, HIRA, HJURP, HMGCR, HMGCS1, HNRNPC, HNRNPH1, HNRNPK, HNRNPL, HNRNPM, HNRNPU, HSPA5, HSPA9, HSPD1, HSPE1, HYOU1, HYPK, IARS1, IARS2, IFITM2, IFITM3, IK, ILF2, ILF3, IMP3, IMP4, INCENP, INTS1, INTS11, INTS3, INTS4, INTS5, INTS6, INTS7, INTS8, INTS9, IPO11, IPO13, IPO7, IPO9, ISCA2, ISCU, ISY1, JAZF1, KANSL3, KARS1, KAT5, KAT8, KCMF1, KIF11, KIF18A, KIF23, KIN, KLC2, KPNB1, KRABD5, KRAS, KRI1, KRR1, KRTAP4-2, KRTAP5-7, KTI12, LARS1, LENG8, LETM1, LONP1, LRPPRC, LRR1, LSG1, LSM2, LSM3, LSM4, LSM6, LSM7, LSM8, LTO1, LTV1, LUC7L3, LYRM4, MAD2L1, MAD2L2, MAK16, MARS2, MASTL, MAT2A, MAU2, MBTPS1, MCM2, MCM3, MCM3AP, MCM4, MCM5, MCM6, MCM7, MCMBP, MDN1, MED1, MED11, MED17, MED18, MED22, MED26, MED30, MED4, MED6, MED7, MED8, MED9, MEPCE, METTL14, METTL16, METTL3, MFAP1, MIS12, MIS18A, MIS18BP1, MMS19, MMS22L, MNAT1, MOCS3, MPHOSPH10, MRGBP, MRPL10, MRPL12, MRPL14, MRPL15, MRPL16, MRPL18, MRPL21, MRPL27, MRPL33, MRPL34, MRPL38, MRPL39, MRPL4, MRPL41, MRPL43, MRPL45, MRPL49, MRPL53, MRPL55, MRPL57, MRPS11, MRPS12, MRPS14, MRPS16, MRPS18B, MRPS21, MRPS22, MRPS23, MRPS24, MRPS34, MRPS5, MRPS6, MRPS7, MRTO4, MSTO1, MTBP, MTOR, MTPAP, MTREX, MVD, MVK, MYBBP1A, MYBL2, MYC, NAA15, NAA20, NAA25, NAA35, NAA50, NACA, NAE1, NAPA, NARS1, NAT10, NCAPD2, NCAPD3, NCAPG, NCAPG2, NCAPH, NCAPH2, NCBP1, NCBP2, NCKAP1, NDC80, NDOR1, NDUFAB1, NDUFB6, NDUFS5, NEDD1, NEDD8, NELFA, NELFB, NFS1, NFYB, NFYC, NHLRC2, NHP2, NIFK, NIP7, NLE1, NMD3, NMT1, NOB1, NOC3L, NOC4L, NOL10, NOL12, NOL6, NOL7, NOL8, NOL9, NOM1, NOP10, NOP14, NOP16, NOP2, NOP53, NOP56, NOP58, NOP9, NPAT, NPIPA1, NPLOC4, NRBP1, NRDE2, NRF1, NSA2, NSF, NSMCE1, NSMCE3, NUBP1, NUBP2, NUCLEOLIN, NUDC, NUDT21, NUDT4, NUF2, NUP107, NUP133, NUP155, NUP160, NUP205, NUP214, NUP43, NUP54, NUP62, NUP85, NUP88, NUP93, NUP98, NUS1, NUTF2, NVL, NXF1, OIP5, ORC1, ORC6, OSGEP, OSTC, OTOP1, PABPC1, PABPN1, PAF1, PAFAH1B1, PAK1IP1, PAM16, PAXBP1, PCBP1, PCBP2, PCF11, PCID2, PCNA, PDAP1, PDCD11, PDCD2, PDRG1, PELO, PELP1, PES1, PFDN1, PFDN2, PFDN6, PFN1, PGAM1, PGD, PGS1, PHAX, PHB1, PHB2, PHF5A, PI4KA, PIK3C3, PKM, PKMYT1, PLA2G10, PLK1, PLK4, PLRG1, PMF1, PMPCA, PMPCB, PNN, PNPT1, POLA2, POLD1, POLD2, POLD3, POLE, POLE2, POLR1A, POLR1B, POLR1C, POLR1E, POLR1F, POLR1H, POLR2A, POLR2B, POLR2C, POLR2D, POLR2E, POLR2F, POLR2G, POLR2H, POLR2I, POLR2J, POLR2K, POLR2L, POLR3A, POLR3B, POLR3C, POLR3D, POLR3E, POLR3F, POLR3H, POLR3K, POP1, POP5, POTEG, POU5F1B, PPA1, PPAN, PPARGC1B, PPIE, PPIL1, PPIL2, PPIL4, PPP1R10, PPP1R11, PPP1R12A, PPP1R15B, PPP1R2, PPP1R7, PPP1R8, PPP2CA, PPP2R1A, PPP2R3C, PPP4C, PPP6C, PPWD1, PRC1, PREB, PRELID1, PRELID3B, PRIM1, PRKRA, PRMT1, PRMT5, PRORP, PRPF19, PRPF3, PRPF31, PRPF38A, PRPF38B, PRPF4, PRPF40A, PRPF6, PRPF8, PSMA1, PSMA2, PSMA3, PSMA4, PSMA5, PSMA6, PSMA7, PSMB1, PSMB2, PSMB3, PSMB4, PSMB5, PSMB6, PSMB7, PSMC2, PSMC3, PSMC5, PSMC6, PSMD1, PSMD11, PSMD12, PSMD13, PSMD14, PSMD2, PSMD3, PSMD4, PSMD6, PSMD7, PSME1, PSMG1, PSMG2, PSMG3, PSMG4, PTCD3, PTPA, PTPN23, PUF60, PWP1, PWP2, PYM1, PYROXD1, RAB6A, RABGGTA, RABGGTB, RACGAP1, RACK1, RAD17, RAD21, RAD51, RAD51D, RAD9A, RAE1, RAN, RANGAP1, RARS2, RBBP4, RBBP5, RBBP6, RBBP8, RBM14, RBM17, RBM19, RBM22, RBM25, RBM28, RBM39, RBM42, RBM48, RBM8A, RBMXL1, RCC1, RCC1L, RCL1, RFC2, RFC3, RFC5, RFT1, RGPD6, RIC1, RIOK1, RIOK2, RMI1, RMP64, RNF4, RNGTT, RNMT, RNPC3, RNPS1, ROMO1, RPA1, RPA2, RPA3, RPAIN, RPAP1, RPAP2, RPAP3, RPE, RPF1, RPF2, RPL10A, RPL11, RPL12, RPL13, RPL14, RPL15, RPL17, RPL18, RPL18A, RPL19, RPL23, RPL23A, RPL24, RPL26, RPL27, RPL27A, RPL28, RPL3, RPL31, RPL32, RPL34, RPL35, RPL36, RPL37, RPL37A, RPL38, RPL4, RPL5, RPL6, RPL7, RPL7A, RPL7L1, RPL8, RPL9, RPLP0, RPLP1, RPLP2, RPN1, RPN2, RPP14, RPP21, RPP30, RPP40, RPS11, RPS12, RPS13, RPS14, RPS15, RPS15A, RPS16, RPS17, RPS18, RPS19, RPS2, RPS20, RPS23, RPS24, RPS25, RPS27, RPS27A, RPS28, RPS29, RPS3, RPS3A, RPS5, RPS6, RPS7, RPS8, RPS9, RPSA, RPTOR, RRM1, RRM2, RRN3, RRP1, RRP12, RRP15, RRP7A, RRS1, RSL1D1, RSL24D1, RTCB, RTF1, RTF2, RTTN, RUMY2, RUVBL1, RUVBL2, SACM1L, SAE1, SAP18, SAP30BP, SARS2, SART1, SART3, SASS6, SBDS, SBNO1, SCAP, SCD, SCFD1, SDAD1, SDE2, SDHD, SEC13, SEC61A1, SEC61G, SEH1L, SENP6, SETD1A, SF1, SF3A1, SF3A2, SF3A3, SF3B1, SF3B2, SF3B3, SF3B4, SF3B5, SF3B6, SFPQ, SFSWAP, SGF29, SGO1, SHQ1, SIN3A, SKA3, SKP1, SLC35B1, SLC39A7, SLC7A6OS, SLU7, SMARCB1, SMC2, SMC3, SMC4, SMG1, SMG5, SMG6, SMN2, SMNDC1, SMU1, SNAP23, SNAPC1, SNAPC2, SNAPC3, SNAPC4, SNAPC5, SNF8, SNIP1, SNRNP200, SNRNP25, SNRNP27, SNRNP35, SNRNP40, SNRNP70, SNRPA1, SNRPB, SNRPC, SNRPD1, SNRPD2, SNRPD3, SNRPE, SNRPF, SNRPG, SNU13, SNUPN, SNW1, SOD1, SOD2, SON, SPC24, SPC25, SPCS2, SPCS3, SPDL1, SPOUT1, SPRTN, SRBD1, SRCAP, SRFBP1, SRP14, SRP19, SRP54, SRP68, SRP72, SRRM1, SRRT, SRSF1, SRSF10, SRSF11, SRSF2, SRSF3, SRSF7, SS18L2, SSRP1, SSU72, STIL, STRAP, STX18, STX5, SUGP1, SUPT16H, SUPT5H, SUPT6H, SUPV3L1, SURF6, SYF2, SYMPK, SYS1, TAF1C, TAF5, TAF6, TAF7, TAF8, TAMM41, TANGO6, TARDBP, TARS1, TARS2, TBC1D3C, TBC1D3H, TBCA, TBCB, TBCC, TBCD, TBL3, TCP1, TELO2, TERF1, TERF2, TEX10, TFAM, TFB2M, TFIP11, TFRC, TGS1, THAP1, THG1L, THOC1, THOC3, THOC5, THOC7, TICRR, TIMELESS, TIMM10, TIMM13, TIMM44, TINF2, TIPIN, TLN1, TMA16, TMED2, TMEM258, TNPO3, TOE1, TOMM20, TOMM22, TOMM40, TONSL, TOP2A, TOP3A, TOPBP1, TP53RK, TPI1, TPR, TPT1, TPX2, TRAIP, TRAPPC1, TRAPPC11, TRAPPC3, TRAPPC4, TRAPPC5, TRAPPC8, TRIAP1, TRMT112, TRNT1, TRRAP, TSEN2, TSEN54, TSFM, TSG101, TSPYL5, TSR1, TTC1, TTC27, TTC4, TTF2, TTI1, TTI2, TTK, TUBB, TUBB8, TUBG1, TUBGCP2, TUBGCP3, TUBGCP4, TUBGCP5, TUT1, TXN, TXNL4A, U2AF1, U2AF2, U2SURP, UBA2, UBA3, UBAP1, UBE2I, UBE2L3, UBE2M, UBE2N, UBL5, UBR4, UBTF, UFD1, UFM1, UPF1, UPF2, UQCRC2, UQCRFS1, UQCRH, URB1, URB2, URI1, URM1, UROD, USP36, USP5, USP7, USP8, USPL1, UTP11, UTP15, UTP18, UTP20, UTP23, UTP3, UTP4, VARS1, VARS2, VCP, VHL, VIRMA, VMA12, VMA22, VMP1, VPS13D, VPS18, VPS25, VPS28, VPS33A, VPS41, VPS51, WARS1, WBP11, WDHD1, WDR1, WDR12, WDR18, WDR3, WDR43, WDR46, WDR5, WDR55, WDR7, WDR70, WDR74, WDR75, WDR77, WDR82, WEE1, WNK1, XAB2, XPO1, XPO5, XRCC3, XRCC5, XRCC6, XRN2, YAE1, YARS1, YARS2, YEATS4, YJU2, YJU2B, YKT6, YPEL5, YRDC, YY1, ZBTB11, ZBTB17, ZBTB35, ZC3H18, ZC3H8, ZCRB1, ZMAT2, ZMAT5, ZNF207, ZNF407, ZNF492, ZNF559, ZNF574, ZNF676, ZNF830, ZNG1B, ZNHIT2, ZNHIT3, ZPR1

Column: ADVS-13-e11744-s005.xls-S8B-Gene
Genes (1298): AAMP, AARS1, AARS2, ABCE1, ABCF1, ACIN1, ACTB, ACTL6A, ACTR10, ACTR1A, ACTR2, ACTR6, ACTR8, ADAT2, ADSL, AFG2A, AFG2B, AFG3L2, AHCTF1, AHCY, AHCYL1, AIRIM, AK6, AKIRIN2, ALDOA, ALG1, ALG11, ALG14, ALG2, ANAPC1, ANAPC11, ANAPC15, ANAPC2, ANAPC4, ANAPC5, ANKLE2, AP2M1, AP2S1, AQP7, AQR, ARCN1, ARF4, ARFRP1, ARGLU1, ARHGEF7, ARIH1, ARL2, ARMC7, ARPC3, ARPC4, ATF4, ATL2, ATP1A1, ATP2A2, ATP5F1B, ATP5F1C, ATP5F1D, ATP5F1E, ATP5ME, ATP5MF, ATP6V0B, ATP6V0C, ATP6V1A, ATP6V1B2, ATP6V1D, ATP6V1E1, ATP6V1F, ATP6V1G1, ATP6V1H, ATR, ATRIP, AURKA, AURKB, BANF1, BANP, BARD1, BCAR1, BCL2L1, BCLAF1, BDP1, BIRC5, BMS1, BOP1, BORA, BRCA2, BRD4, BRF1, BRF2, BRIX1, BUB1B, BUB3, BUD23, BUD31, BYSL, C19orf53, CACTIN, CAPZB, CARS1, CCAR1, CCDC174, CCDC86, CCNA2, CCNB1, CCND1, CCNH, CCNK, CCT2, CCT3, CCT4, CCT5, CCT6A, CCT8, CDAN1, CDC123, CDC16, CDC20, CDC23, CDC27, CDC37, CDC40, CDC42, CDC45, CDC5L, CDC6, CDC7, CDC73, CDCA5, CDCA8, CDIPT, CDK1, CDK11A, CDK2, CDK7, CDK9, CDT1, CEBPZ, CENATAC, CENPA, CENPH, CENPK, CENPN, CENPT, CENPW, CEP131, CEP192, CEP43, CFAP298, CFLAR, CHAF1A, CHAF1B, CHCHD1, CHCHD4, CHD4, CHEK1, CHERP, CHMP2A, CHMP4B, CHMP5, CHMP6, CHMP7, CHORDC1, CIAO1, CIAO2B, CIAO3, CIAPIN1, CINP, CKAP5, CLNS1A, CLP1, CLTC, CMPK1, CMTR1, CNIH4, CNOT1, CNOT3, COA7, COASY, COG3, COG4, COPA, COPB1, COPB2, COPE, COPG1, COPS3, COPS4, COPS5, COPS6, COPS8, COPZ1, COQ4, COX17, COX6C, COX7C, CPSF1, CPSF2, CPSF3, CPSF4, CPSF6, CRCP, CRKL, CRLS1, CRNKL1, CSE1L, CSNK2B, CSTF1, CSTF3, CTCF, CTDP1, CTNNBL1, CTR9, CTU2, CUL1, CUL2, CWC22, CYC1, CYCS, DAD1, DARS1, DBR1, DCLRE1B, DCTN2, DCTN3, DCTN5, DCTN6, DDB1, DDOST, DDX10, DDX11, DDX18, DDX20, DDX21, DDX23, DDX24, DDX27, DDX41, DDX42, DDX47, DDX49, DDX51, DDX54, DDX55, DDX56, DDX59, DENR, DHDDS, DHPS, DHX15, DHX16, DHX33, DHX36, DHX37, DHX8, DIS3, DMAP1, DNAAF10, DNAJA3, DNAJC11, DNAJC17, DNAJC8, DNAJC9, DNM2, DOHH, DONSON, DPAGT1, DPH3, DR1, DSN1, DTL, DTYMK, DUT, DYNC1H1, DYNC1I2, DYNLRB1, EARS2, EBNA1BP2, ECD, ECT2, EEF1A1, EEF1B2, EEF1G, EEF2, EEF2KMT, EFTUD2, EIF1AD, EIF2B1, EIF2B2, EIF2B3, EIF2B4, EIF2B5, EIF2S1, EIF3A, EIF3B, EIF3CL, EIF3D, EIF3E, EIF3F, EIF3G, EIF3H, EIF3I, EIF3M, EIF4A1, EIF4A3, EIF4B, EIF4E, EIF4G1, EIF4G2, EIF5, EIF5A, EIF6, ELAC2, ELL, ELOB, ELP1, ELP2, ELP3, ELP5, ELP6, EMC1, EMC3, EMC7, EP400, EPRS1, ERCC2, ERH, ESF1, ESPL1, ESS2, ETF1, EWSR1, EXOC3, EXOSC10, EXOSC2, EXOSC3, EXOSC4, EXOSC5, EXOSC6, EXOSC7, EXOSC8, FAF2, FAM25G, FAM86B1, FARS2, FARSA, FARSB, FAU, FBL, FBXO5, FCF1, FDXR, FEN1, FERMT2, FIP1L1, FNTB, FOXD4, FXN, GAPDH, GBF1, GCN1, GEMIN4, GEMIN5, GEMIN6, GET1, GET3, GFER, GGPS1, GGTLC2, GINS1, GINS2, GINS3, GINS4, GLE1, GMPPB, GMPS, GNB1L, GNL2, GNL3, GOSR2, GPN1, GPN2, GPN3, GPS1, GRB2, GRPEL1, GRWD1, GSPT1, GTF2A1, GTF2A2, GTF2B, GTF2E1, GTF2E2, GTF2F2, GTF2H4, GTF3A, GTF3C1, GTF3C6, GTPBP4, GUK1, H2AC20, H2BC11, H2BC13, H3C13, H3C15, HARS1, HARS2, HAUS1, HAUS3, HAUS4, HAUS5, HAUS6, HAUS8, HDAC3, HEATR1, HEMK2, HINFP, HIRA, HJURP, HMGCS1, HNRNPC, HNRNPH1, HNRNPK, HNRNPL, HNRNPM, HNRNPU, HSD17B12, HSPA5, HSPA9, HSPD1, HSPE1, HYOU1, HYPK, IARS1, IARS2, ICE1, IFITM2, IFITM3, IK, ILF2, ILF3, IMP3, IMP4, INCENP, INTS1, INTS10, INTS11, INTS14, INTS3, INTS4, INTS5, INTS6, INTS7, INTS9, IPO11, IPO13, IPO7, IPO9, ISCA2, ISCU, ISY1, JAZF1, KANSL3, KARS1, KAT5, KAT8, KIF11, KIF18A, KIF23, KIN, KLC2, KPNB1, KRABD5, KRI1, KRR1, KRTAP5-7, KTI12, LAMTOR4, LARS1, LARS2, LETM1, LONP1, LRPPRC, LRR1, LSG1, LSM2, LSM3, LSM4, LSM6, LSM7, LSM8, LTO1, LTV1, LUC7L3, LYRM4, MAD2L1, MAD2L2, MAK16, MARS2, MASTL, MAT2A, MAU2, MCM2, MCM3, MCM3AP, MCM4, MCM5, MCM6, MCM7, MDN1, MED1, MED11, MED17, MED18, MED22, MED26, MED28, MED30, MED4, MED6, MED7, MED8, MED9, MEPCE, METAP2, METTL14, METTL16, METTL3, MFAP1, MFN2, MIS12, MIS18A, MIS18BP1, MLST8, MMS19, MMS22L, MNAT1, MOCS3, MPHOSPH10, MRGBP, MRPL10, MRPL12, MRPL14, MRPL15, MRPL16, MRPL18, MRPL21, MRPL27, MRPL28, MRPL32, MRPL33, MRPL34, MRPL38, MRPL39, MRPL4, MRPL41, MRPL43, MRPL45, MRPL49, MRPL53, MRPL55, MRPL57, MRPS11, MRPS12, MRPS14, MRPS16, MRPS21, MRPS22, MRPS23, MRPS24, MRPS34, MRPS5, MRPS6, MRTO4, MSTO1, MTBP, MTOR, MTPAP, MTREX, MVD, MVK, MYBBP1A, MYC, NAA15, NAA25, NAA35, NAA50, NACA, NAE1, NAPA, NARS1, NAT10, NCAPD2, NCAPD3, NCAPG, NCAPG2, NCAPH, NCAPH2, NCBP1, NCBP2, NCKAP1, NDC1, NDC80, NDOR1, NDUFA11, NDUFA6, NDUFA8, NDUFAB1, NDUFB10, NDUFB4, NDUFB6, NDUFS5, NEDD1, NEDD8, NELFA, NELFB, NFS1, NFYB, NFYC, NHLRC2, NHP2, NIFK, NIP7, NLE1, NMD3, NMT1, NOB1, NOC3L, NOC4L, NOL10, NOL12, NOL6, NOL7, NOL8, NOL9, NOM1, NOP10, NOP14, NOP16, NOP2, NOP56, NOP58, NOP9, NPAT, NPIPA1, NPLOC4, NRBP1, NRDE2, NRF1, NSA2, NSF, NSMCE1, NSMCE3, NUBP1, NUBP2, NUDC, NUDT21, NUDT4, NUF2, NUP107, NUP133, NUP153, NUP155, NUP160, NUP205, NUP214, NUP43, NUP54, NUP62, NUP85, NUP88, NUP93, NUP98, NUS1, NUTF2, NVL, NXF1, OIP5, ORC1, ORC6, OSGEP, OSTC, OTOP1, PABPC1, PABPN1, PAF1, PAFAH1B1, PAK1IP1, PAM16, PAXBP1, PCBP1, PCBP2, PCF11, PCID2, PCNA, PDAP1, PDCD11, PDCD2, PDRG1, PELO, PELP1, PES1, PFDN1, PFDN2, PFDN6, PFN1, PGAM1, PGD, PGS1, PHAX, PHB1, PHB2, PHF5A, PI4KA, PIK3C3, PKM, PKMYT1, PLA2G10, PLK1, PLK4, PLRG1, PMF1, PMPCA, PMPCB, PNN, PNPT1, POLA2, POLD1, POLD2, POLD3, POLE, POLE2, POLR1A, POLR1B, POLR1C, POLR1E, POLR1F, POLR1H, POLR2A, POLR2B, POLR2C, POLR2D, POLR2E, POLR2F, POLR2G, POLR2H, POLR2I, POLR2J, POLR2K, POLR2L, POLR3A, POLR3B, POLR3C, POLR3D, POLR3E, POLR3F, POLR3H, POLR3K, POP1, POP5, POP7, POTEG, PPA1, PPA2, PPAN, PPARGC1B, PPIE, PPIL1, PPIL2, PPIL4, PPP1R10, PPP1R11, PPP1R12A, PPP1R15B, PPP1R2, PPP1R7, PPP1R8, PPP2CA, PPP2R1A, PPP2R3C, PPP4C, PPP6C, PPRC1, PPWD1, PRC1, PREB, PRELID1, PRELID3B, PRIM1, PRMT1, PRMT5, PRORP, PRPF19, PRPF3, PRPF31, PRPF38A, PRPF38B, PRPF4, PRPF40A, PRPF6, PRPF8, PSMA1, PSMA2, PSMA3, PSMA4, PSMA5, PSMA6, PSMA7, PSMB1, PSMB2, PSMB3, PSMB4, PSMB5, PSMB6, PSMB7, PSMC2, PSMC3, PSMC5, PSMC6, PSMD1, PSMD11, PSMD12, PSMD13, PSMD14, PSMD2, PSMD3, PSMD4, PSMD6, PSMD7, PSMG1, PSMG2, PSMG3, PSMG4, PTCD3, PTK2, PTPA, PTPMT1, PTPN11, PTPN23, PUF60, PWP1, PWP2, PYM1, PYROXD1, RABGGTA, RABGGTB, RACGAP1, RACK1, RAD17, RAD21, RAD51, RAD51D, RAD9A, RAE1, RAN, RANGAP1, RARS2, RBBP4, RBBP5, RBBP6, RBBP8, RBM14, RBM17, RBM19, RBM22, RBM25, RBM28, RBM39, RBM48, RBM8A, RBMXL1, RCC1, RCC1L, RCL1, REV3L, RFC2, RFC3, RFC5, RFT1, RGPD6, RIOK1, RIOK2, RMP64, RNF4, RNGTT, RNMT, RNPC3, RNPS1, ROMO1, RPA1, RPA2, RPA3, RPAIN, RPAP1, RPAP2, RPE, RPF1, RPF2, RPL10A, RPL11, RPL12, RPL13, RPL14, RPL15, RPL17, RPL18, RPL18A, RPL19, RPL23, RPL23A, RPL24, RPL26, RPL27, RPL27A, RPL3, RPL31, RPL32, RPL34, RPL35, RPL36, RPL37, RPL37A, RPL38, RPL4, RPL41, RPL5, RPL6, RPL7, RPL7A, RPL7L1, RPL8, RPL9, RPLP0, RPLP1, RPLP2, RPN1, RPN2, RPP14, RPP21, RPP30, RPP40, RPS11, RPS12, RPS13, RPS14, RPS15, RPS15A, RPS16, RPS17, RPS18, RPS19, RPS2, RPS20, RPS23, RPS24, RPS25, RPS27, RPS27A, RPS28, RPS29, RPS3, RPS3A, RPS5, RPS6, RPS7, RPS8, RPS9, RPSA, RPTOR, RRM1, RRM2, RRN3, RRP1, RRP12, RRP15, RRP7A, RRS1, RSL1D1, RSL24D1, RTCB, RTF2, RTRAF, RTTN, RUMY2, RUVBL1, RUVBL2, SACM1L, SAE1, SAP18, SAP30BP, SARS2, SART1, SART3, SASS6, SBDS, SBNO1, SCAP, SCFD1, SDE2, SDHD, SEC13, SEC16A, SEC61A1, SEC61G, SEC63, SEH1L, SENP6, SEPHS2, SETD1A, SF1, SF3A1, SF3A2, SF3A3, SF3B1, SF3B2, SF3B3, SF3B4, SF3B5, SFPQ, SGF29, SGO1, SHQ1, SIN3A, SKA3, SLC25A3, SLC35B1, SLC39A7, SLC7A6OS, SLU7, SMARCB1, SMC2, SMC3, SMC4, SMG1, SMG5, SMG6, SMN2, SMNDC1, SMU1, SNAPC1, SNAPC2, SNAPC3, SNAPC4, SNAPC5, SNF8, SNIP1, SNRNP200, SNRNP25, SNRNP27, SNRNP35, SNRNP40, SNRNP70, SNRPA1, SNRPB, SNRPC, SNRPD1, SNRPD2, SNRPD3, SNRPE, SNRPF, SNRPG, SNU13, SNUPN, SNW1, SOD1, SOD2, SON, SPC24, SPC25, SPCS2, SPCS3, SPDL1, SPOUT1, SRBD1, SRCAP, SRFBP1, SRP14, SRP19, SRP54, SRP68, SRP72, SRP9, SRRM1, SRRT, SRSF1, SRSF10, SRSF11, SRSF2, SRSF3, SRSF7, SS18L2, SSRP1, SSU72, STIL, STRIP1, STX5, SUGP1, SUPT16H, SUPT5H, SUPT6H, SUPV3L1, SYF2, SYMPK, SYS1, TAF10, TAF1C, TAF2, TAF5, TAF6, TAF7, TAF8, TAMM41, TANGO6, TARDBP, TARS1, TARS2, TBC1D3C, TBC1D3H, TBCA, TBCB, TBCC, TBCD, TBL3, TCP1, TELO2, TERF2, TEX10, TFAM, TFB2M, TFIP11, TGS1, THAP1, THAP11, THG1L, THOC1, THOC3, THOC5, THOC7, TICRR, TIMELESS, TIMM10, TIMM13, TIMM44, TINF2, TIPIN, TLN1, TMA16, TMED2, TMEM258, TNPO3, TOMM20, TOMM22, TOMM40, TONSL, TOP2A, TOP3A, TOPBP1, TP53RK, TPI1, TPR, TPT1, TPX2, TRAIP, TRAPPC1, TRAPPC11, TRAPPC3, TRAPPC4, TRAPPC5, TRAPPC8, TRIAP1, TRMT112, TRMT5, TRNT1, TRRAP, TSEN2, TSEN54, TSG101, TSPYL5, TSR1, TTC1, TTC27, TTC4, TTF2, TTI1, TTI2, TTK, TUBA1C, TUBB, TUBG1, TUBGCP2, TUBGCP3, TUBGCP4, TUBGCP5, TUBGCP6, TUT1, TXN, TXNL4A, U2AF1, U2AF2, U2SURP, UBA2, UBA3, UBA5, UBAP1, UBE2I, UBE2L3, UBE2M, UBE2N, UBL5, UBR4, UBTF, UFD1, UFM1, UPF1, UPF2, UQCRC2, UQCRFS1, UQCRH, URB1, URI1, URM1, USP36, USP5, USP7, USP8, USPL1, UTP15, UTP18, UTP20, UTP23, UTP3, UTP4, VARS1, VARS2, VCP, VHL, VIRMA, VMA12, VMA22, VMP1, VPS13D, VPS18, VPS25, VPS28, VPS33A, VPS41, VPS51, WARS1, WBP11, WDHD1, WDR1, WDR12, WDR18, WDR3, WDR43, WDR46, WDR5, WDR55, WDR7, WDR70, WDR74, WDR75, WDR77, WDR82, WEE1, WNK1, XAB2, XPO1, XPO5, XRCC3, XRCC5, XRCC6, XRN2, YARS1, YARS2, YBX1, YEATS2, YEATS4, YJU2, YJU2B, YKT6, YRDC, ZBTB11, ZBTB35, ZC3H18, ZC3H8, ZCRB1, ZMAT2, ZMAT5, ZNF207, ZNF407, ZNF492, ZNF559, ZNF574, ZNF676, ZNF830, ZNG1B, ZNHIT2, ZNHIT3, ZPR1
